Paper: PMC9677344
Gene lists read by software from the paper's tables and supplementary files (Rummagene). Names were converted to human gene symbols, whatever the organism studied; row order is not kept.

Column: v1.xml-Table_1_1-Group
Genes (8): ERG, HNF4A, ELF1, SPDEF, ETV4, SPI1, ERF, ETV6

Column: v1.xml-Table_1_1-Name
Genes (22): ETS2, ETV6, ELF5, SPDEF, KCNH6, SPI1, FEV, EHF, ETV2, ETV3L, ELF1, ETV3, SPIC, ELK1, SPIB, ERF, ETV1, ELF2, ETV4, FLI1, ETV5, ETS1

Column: v1.xml-Table_1_1-Unigene_name
Genes (28): ETV2, ETV5, ETV1, ELF5, ETV4, ELK4, ERF, ELK3, ETV3, ELF4, SPIC, ERG, ELK1, ELF2, ETV3L, FLI1, EHF, SPDEF, ETS1, FEV, ELF1, ELF3, GABPA, ETS2, ETV6, SPI1, ETV7, SPIB
